Paper: PMC5594583
Source: Rummagene, which extracts columns of genes from supplementary tables. Genes are given as human symbols even where the study used another organism, and not in the table's order.

Column: 12885_2017_3632_MOESM2_ESM.xlsx-ST2_Primers_and_conditions-GENE; 12885_2017_3632_MOESM1_ESM.xlsx-ST1_Patient_flow_in_study-Supplementary_table_1_Patient_flow_in_study
Caption: in which the level and presence of homogenous and heterogeneous methylation can be detected [**2**]  Methylation specific high resolution melting condition and primers (XLSX 36 kb)
Genes (10): APC, CDH1, FOXC1, GSTP1, MAL, RARB, RASSF1, RUNX3, TWIST1, WIF1
